Paper: PMC10880206
Source: Rummagene, which extracts columns of genes from supplementary tables. Genes are given as human symbols even where the study used another organism, and not in the table's order.

Column: 13046_2024_2979_MOESM2_ESM.xlsx-table_S1_RNA_seq-Unnamed_13
Genes (346): S100A2, GPRC5B, AGR2, CD82, CCN1, TLE1, MED10, CELF2, LIPA, PTGFR, FBLIM1, ALDH5A1, SRGN, CCDC69, MPDU1, AKR1C3, TMEM52B, PLAU, MUC16, FOLR1, FGF13, RFTN1, PSG6, TINAGL1, PSG2, CIB1, GLP2R, SH3KBP1, ADRB2, TMEM102, CHRNB1, NAMPT, SIPA1, GSN, DKK1, MYO6, MMP2, SCG5, ADGRG1, PPP1R16A, IL1RN, S1PR1, GADD45A, TBC1D3D, DAW1, PSG4, MRM1, GREM1, CARD6, ITGB2, RUNX3, EPHX1, TMEM156, RERG, AMOTL1, HOMER1, DDAH1, ASAP1, CAMKK1, FURIN, BEST1, LPL, VSTM1, PRKCH, AKR1C4, ISYNA1, COL8A1, TMEM200A, RIOK2, DAB2, PRKAG2, NRSN2, COMMD10, PDP1, TMEM256, GJC1, FAM110B, FADS3, EIF5A, FN1, PSMB6, TSPAN5, DEPDC7, CATSPERZ, ORMDL2, MYLK, TH, RPL17-C18orf32, ENO3, IMPA2, ABTB1, VEGFC, GDPD3, CNN3, RNPEPL1, LITAF, IFIT1, DRC3, SLC2A4, TBC1D3I, CPM, FAM124A, PMAIP1, TMEM255B, DMKN, ENPP1, TBC1D32, HLA-B, GCHFR, BMP4, F3, TIMP4, RBM27, PLCB1, ALDH3A1, TRIM29, PHYHD1, RAPH1, IFI27L2, BSCL2, WNT5B, ACTC1, STK16, TMEM45A, NEXN, CEP43, AMOTL2, GDA, MARVELD3, COPS4, PALM2AKAP2, RASSF4, RNASEK, MLKL, ITGB4, STPG4, LMO1, ANKRD33B, S100A3, CRYAB, CXXC5, KRT14, UGCG, NET1, CNKSR3, SERPINB5, ARID5B, KRT34, FKBP11, AKR1C1, CYB5R2, FST, CXCR4, NABP1, PALS1, IGF2BP2, HLA-C, TLE4, CTSB, RIGI, THRB, TMEM107, ENO2, POU5F1, SHPK, FAM133A, THBS1, CPPED1, FRMD6, OLR1, HLA-F, SENP3, LETM2, SPINK13, SERTAD4, PDE3A, CPA4, CLU, KRT19, SPAG7, EFEMP1, C1orf226, TRNP1, LPXN, CYSRT1, GAS6, MAGEA12, CD70, PLEK2, SLC29A4, DDIT4, UPK3BL1, MT2A, AXL, SHROOM3, RHOD, CSTB, TPRG1L, MAMDC2, RPL26, EDN1, DNAJC25-GNG10, ZNF564, LIFR, CRIM1, GABARAP, ARPIN-AP3S2, NGF, FZD2, MT1F, ADM, PKP2, SPANXB1, NDFIP2, SLPI, ABCB10, FSBP, PLK2, PLCXD3, OSBPL5, MFGE8, ANKRD30B, PPP1R15A, HMGN5, PSCA, PSG5, STEAP1, PLCD1, SCRN2, OAS1, MFAP2, SERPINE1, IFIT2, KYNU, ANKHD1, TGFBI, MT1X, RPL22L1, LDHD, LAMB3, CAPG, HSD17B2, TGFB2, PLAC8, PAPPA, FIGN, TRAPPC1, BLVRB, NRP2, IL7R, PKIG, LIMA1, SEMA4B, MPP7, MLXIPL, DDX60L, GPS2, TNS4, SPINK6, TPD52L1, BHLHE40, UAP1, ARHGEF28, LPAR1, MT1A, AJUBA, TMEM40, TXNRD2, AFAP1, MST1R, S100A13, GLUL, IL2RG, SNCG, MME, BDNF, CLCN7, HLA-A, KRT17, CRIP1, RGS2, MUC13, CSF2RA, RHOU, PDE4D, NAA38, PBX1, PTHLH, MARCHF4, TCN1, L1CAM, AQP3, SC5D, TRIQK, AKR1C2, ODAM, C5orf46, SLC25A45, TNFAIP6, C1QTNF6, AZIN1, RAB3B, ZBTB20, ZNF805, ZNF57, OBSCN, IFIT3, CYB561D2, KRT16, S100A4, RAET1G, RAET1E, ESAM, IFI30, ANKRD1, GCKR, DMBX1, NRG1, GNG11, AMTN, ARHGAP29, SPEG, DDTL, TXNDC17, PSMB9, MAP7, ARHGDIB, HMGA2, PC, C12orf75, CA12, TIMP1, SNAPC1, CLIC3, IL20RB, NXN, MAOA, SDC2, CDKN2B, STON2, PCDHGC3, PI16, TSPAN1, ACADVL, HPGD, MYO15B

Column: 13046_2024_2979_MOESM2_ESM.xlsx-table_S1_RNA_seq-Unnamed_17
Genes (347): PSG2, ITGB2, S100A3, EPHX1, TGFBI, MFAP2, DDTL, MST1R, TMEM52B, ENO2, SPINK13, TPRG1L, PKIG, PLAU, IGF2BP2, CXCR4, CSF2RA, AKR1C2, DEPDC7, ZNF57, FKBP11, GCKR, AKR1C1, UPK3BL1, CXXC5, IFI27L2, SHROOM3, HOMER1, CCN1, RERG, LIPA, PLCD1, RUNX3, MLXIPL, CELF2, LIFR, LAMB3, F3, SLC25A45, S100A2, LMO1, KRT16, AJUBA, RAET1E, MAP7, COL8A1, CYB5R2, UGCG, STK16, EDN1, HPGD, PC, CATSPERZ, NEXN, ARHGAP29, TLE1, IFIT2, NAMPT, MARVELD3, ARID5B, BMP4, GLP2R, CEP43, CCDC69, DKK1, SPINK6, AQP3, FADS3, NET1, TMEM102, KRT14, PLAC8, MAGEA12, MYLK, TBC1D3I, DAW1, GAS6, ZBTB20, SLC2A4, CPA4, STEAP1, RNASEK, LDHD, TIMP1, BSCL2, RAD54B, SLC29A4, CD70, KRT19, EFEMP1, CDKN2B, LITAF, C1orf226, PDP1, POU5F1, IFI30, TNS4, SH3KBP1, DDX60L, CIB1, MYO6, FIGN, FST, GJC1, PALM2AKAP2, S100A4, ODAM, GABARAP, IL2RG, HLA-F, TBC1D3D, AGR2, CD82, MYO15B, ARHGDIB, NDFIP2, CRYAB, CLCN7, FAM110B, MUC13, CHRNB1, DDAH1, PAPPA, TBC1D32, BDNF, SCG5, MAMDC2, PRKAG2, IFIT3, BEST1, LETM2, SHPK, RNPEPL1, ANKRD1, THRB, SERPINB5, STON2, ACTC1, TRIM29, SCRN2, C5orf46, ADM, CLU, SRGN, GSN, STPG4, CAMKK1, PSMB9, NXN, ADGRG1, RIGI, HLA-C, SEMA4B, ORMDL2, TNFAIP6, ABTB1, MARCHF4, MT1A, TINAGL1, SERPINE1, CRIP1, PLCXD3, RAET1G, S1PR1, MRM1, ADRB2, TRNP1, VEGFC, TIMP4, MT2A, MT-ATP8, NRP2, IL20RB, LIMA1, EIF5A, MT1X, PDE3A, PLEK2, HLA-A, SPAG7, RHOD, CYSRT1, TSPAN1, SNCG, MUC16, TCN1, ZNF805, GREM1, SENP3, AMOTL1, TLE4, IL7R, CTSB, DMBX1, OLR1, ABCB10, OAS1, PHYHD1, ESAM, SLPI, TXNRD2, PRKCH, ACADVL, PTHLH, NABP1, HSD17B2, MPDU1, RBM27, GADD45A, MED10, WNT5B, DMKN, AKR1C3, L1CAM, NRSN2, GPS2, PSG6, RASSF4, CA12, PBX1, RPL17-C18orf32, PI16, FBLIM1, SDC2, TMEM200A, TMEM45A, ANKRD33B, KYNU, PLCB1, UAP1, RPL22L1, RGS2, PLK2, TRIQK, ENO3, SIPA1, PSMB6, OSBPL5, DNAJC25-GNG10, ANKRD30B, SC5D, KRT17, CSTB, MT1F, BLVRB, MAOA, RPL26, RAPH1, SNAPC1, LPL, ANKHD1, ARPIN-AP3S2, DAB2, HLA-B, TRAPPC1, OBSCN, C1QTNF6, TSPAN5, NGF, RHOU, ASAP1, CYB561D2, FRMD6, ZNF564, BHLHE40, FAM133A, CARD6, COMMD10, S100A13, PKP2, TMEM107, PTGFR, HMGN5, PSG5, ALDH5A1, SPEG, FZD2, MME, GDPD3, TMEM255B, FURIN, MLKL, TXNDC17, ENPP1, ITGB4, AMOTL2, DRC3, PDE4D, FAM124A, NAA38, TMEM40, AZIN1, TMEM256, GDA, CPPED1, FN1, CNKSR3, NRG1, GLUL, CRIM1, TH, VSTM1, IMPA2, TPD52L1, ALDH3A1, GPRC5B, C12orf75, IL1RN, MFGE8, MPP7, TMEM156, ARHGEF28, PMAIP1, PCDHGC3, MMP2, PSG4, IFIT1, FGF13, TGFB2, PSCA, PPP1R15A, CNN3, LPAR1, FOLR1, CPM, SPANXB1, CAPG, AFAP1, GNG11, AKR1C4, RAB3B, KRT34, AMTN, CLIC3, RFTN1, LPXN, AXL, HMGA2, ISYNA1, COPS4, THBS1, SERTAD4, RIOK2, DDIT4, PALS1, PPP1R16A, GCHFR
